Source: Rummagene, which extracts columns of genes from supplementary tables. Genes are given as human symbols even where the study used another organism, and not in the table's order.

Genes (9): ASXL1 BCOR EZH2 RUNX1 SF3B1 SRSF2 STAG2 U2AF1 ZRSR2
Column: 41408_2024_1130_MOESM1_ESM.pdf-3-Mutations

Paper: PMC11344036
